Paper: PMC5762727
Gene lists read by software from the paper's tables and supplementary files (Rummagene). Names were converted to human gene symbols, whatever the organism studied; row order is not kept.

Column: 41598_2017_18652_MOESM1_ESM.xlsx-D4_norm_WT_1_5_fold_probe-Unnamed_45
Caption: GO annotated pathways or biological processes and were not investigated further (see Supplementary Table **S1**)  Dataset 1
Genes (355): PARP12, H2AJ, SMOX, TMEM126B, CCND1, INSIG2, PKIG, IRS2, TSPAN33, AFG3L2, SPARC, HYCC2, TMEM184B, ST8SIA2, SLCO2A1, LGALS9, CDKN1B, DRG1, TOR1AIP2, FUOM, CDK14, DDX24, CFB, COL9A1, H1-2, RGS16, SERINC3, PRKG2, COX18, OAS2, WNT7A, TNS3, HDGF, EPSTI1, MITD1, IGFBP4, NES, TREX1, PLAT, INHBA, NT5E, TTPAL, ADAR, ACE, ATP10A, GPR39, SDC4, DHX58, IFIT3, STXBP1, SLC4A11, MAP2, TAPBP, CDK13, INPP5K, BMP7, TPM1, TTC7B, CTSC, TMC7, CAP1, RIGI, APOBEC1, CDH15, RBP7, CXCL10, MOB3B, MYH11, ANKRD1, TBC1D9B, LAMC2, SCT, MID1, PDGFB, MTUS2, FAAH, HELZ2, PML, MYRIP, NLGN2, MEGF10, FBXO3, VRK1, NAV1, TFCP2L1, MEOX1, HSPB8, SH2D5, H2AZ2, PLEKHS1, LPGAT1, DYNAP, ISG15, CXCL9, SERPING1, TAP1, ACSS1, ECM1, FBXO31, NLRC5, UBA7, SAMD9L, DPP7, CDH3, ACTB, PLOD2, HK2, TMEM106A, TNFRSF21, NGF, PARP10, ADSS1, SPTB, CCM2, AREG, P2RY6, SH3BGRL3, MGAT4B, OLFM2, GPC1, PSMB10, AQP9, UPP1, SNX27, TOR3A, PDE2A, NCAPG2, LRG1, USP18, SBK1, CLCA2, KYAT1, RAPGEFL1, CCN5, ACTA2, THG1L, CDKN1C, SF3A1, SHISA5, ADD3, MND1, PLAU, MUC15, PES1, CDO1, MCF2L, DUSP4, SMOC1, BBOX1, CHST2, TCEANC2, IRF7, TENM4, LRRC75B, NKD2, LYPLAL1, LDHD, HAS2, CD274, IL1A, SLC15A3, COL8A1, HEBP2, CASP4, TNFAIP2, ABHD1, MED23, DUSP18, PRSS22, CCN1, TARS3, ECHS1, SERPINH1, HYI, IDE, LIPT2, MOXD1, UBE2L6, FAIM2, SCAMP5, SLC5A5, GAL3ST1, LIF, EEF2K, NME7, BTBD6, IFI35, RBPMS2, JAM2, HMGN5, TENT5A, ADAMTSL4, CRLF1, GPRC5A, AIG1, TOMM34, IL18R1, CSN2, CCDC117, SP140, FBXO2, PADI4, ARTN, GPX3, EPDR1, QPCT, PER2, TLN2, ACTG2, KIF3A, HAUS6, DTX3L, AKT3, CMPK2, AIDA, LCE1F, APCDD1, ACOT6, GDPD2, SDC1, DCP2, FOXO3, HSD11B1, UBL7, HMG20A, DNAJC5, GASK1B, RSAD2, MOV10, PSMB8, MX2, PIP, PIK3IP1, ACSS2, CXCL1, GBP3, FOXQ1, PNPLA1, GDPD3, PSMB9, OAS3, FAS, STX1A, CAMK2B, SP100, SLC5A9, PLXND1, ATF7IP, NADSYN1, MCC, CMTR1, OSGEPL1, GSDMD, TSC22D3, TMEM200A, PCSK9, MAP3K8, PI4KB, FST, RUSC2, LGALS3BP, CCDC68, SULT1A1, TRAFD1, PAK1, SLU7, GBP2, HAP1, VCAM1, PCYT1B, KANK4, TNFRSF11B, HDHD3, BBS4, SLC46A3, STAT2, AXL, POLG2, DDX60, ENTPD4, ALAD, RNF213, PSTPIP1, ALPL, AAMDC, ATP1B1, KRT17, PRKD3, AHCY, GRHL1, WNT10A, CHAC1, TGM5, HOXB2, P4HA2, PXMP4, FAM180A, CCL5, PAOX, SUN2, ADAT2, CSN1S1, IFI44, ANXA6, PHACTR1, RTP4, LGR6, DCP1B, PLAC8, SEC11A, UBD, SORBS2, PPDPF, SLC67A1, DAXX, HEBP1, ASPG, MGMT, TTC22, DOK2, MPI, PKM, H2BC9, PDPN, ACSBG1, IFIT2, PTPN9, JUN, IL24, CSK, LSP1, OLFML3, MMP9, VEGFA, CDKN1A, SOSTDC1, XAF1, ARHGAP42, TIMP1, TDRD7, MLKL, TAP2, NET1, BCL2, ATG9B, STAT1, DYRK3, DCBLD2, KLF9, PARP14, ZBP1, TNC, SERINC4, TMEM106B, ZNFX1

Column: 41598_2017_18652_MOESM1_ESM.xlsx-D4_norm_WT_1_5_fold_probe-Unnamed_46
Caption: GO annotated pathways or biological processes and were not investigated further (see Supplementary Table **S1**)  Dataset 1
Genes (360): CDO1, SLC4A11, TOR3A, ZNF750, LYPLAL1, MCF2L, CCL5, KYAT1, PKM, TIMP1, DYRK3, H2BC14, FAS, TFCP2L1, ADSS1, RAPGEFL1, SHFL, PLEKHS1, RUSC2, HDHD3, SOSTDC1, NGF, PAK1, SBK1, OSGEPL1, MEOX1, SDC4, RGS16, AFG3L2, COL9A1, HMGN5, TDRD7, IFI35, TMEM106A, TOR1AIP2, HEBP2, CDKN1C, HYI, VEGFA, INHBA, ACSS1, MOXD1, CHST2, HAS2, MAP2, TREX1, KANK4, POLG2, FBXO2, HSD11B1, XAF1, WNT10A, SAMD9L, FBXO3, NCAPG2, ARTN, PI4KB, ST8SIA2, MEGF10, ACSBG1, CCDC68, TMC7, FAAH, MLKL, IRS2, MMP9, SLC67A1, ACTA2, NAV1, FUOM, HAUS6, CSN2, TNS3, CXCL10, UQCC6, OAS2, MOV10, EEF2K, IFIT2, LPGAT1, SLC5A5, CXCL9, CCN5, PKIG, SERINC3, DDX60, PCSK9, STX1A, PDPN, SLC15A3, HMG20A, USP18, AAMDC, NET1, ANKRD1, RBPMS2, PDGFB, GSDMD, RSAD2, MID1, TNC, OLFML3, GML, ACTB, BTBD6, PLAT, PES1, CDKN1B, SORBS2, PIK3IP1, ATP1B1, MX1, CMPK2, IFIT1B, CDH15, ASPG, SDC1, MGAT4B, RBP7, ECHS1, CMTR1, UBA7, ACOT6, SUN2, TMEM126B, TNFRSF11B, COX18, SH3BGRL3, NKD2, NLGN2, TGM5, PARP14, TRAFD1, TOMM34, SPARC, H1-2, TCEANC2, MND1, PSMB9, SERINC4, PARP12, SLU7, ADAR, FAIM2, LSP1, HAP1, ADAMTSL4, TMEM184B, SF3A1, CRLF1, PLAC8, MOB3B, GPR39, GRHL1, HOXB2, HEBP1, PSMB10, ZNFX1, UBD, DCP2, TNFAIP2, PSMB8, TLN2, SEC11A, FOXQ1, BBS4, NLRC5, APOBEC1, BMP7, INPP5K, TNFRSF21, PER2, NES, FST, IL1A, UBE2L6, GPC1, LRG1, TAP1, ALAD, QPCT, AIG1, TPM1, GDPD2, SLC46A3, AKT3, MED23, TMEM254, PPDPF, DHX58, CCN1, COL8A1, KLF9, JAM2, SERPING1, SNX27, MITD1, CD274, ZNF511, CDKN1A, LIPT2, SCAMP5, ACTG2, DNAJC5, EPDR1, NADSYN1, RTP4, DUSP18, ATF7IP, VRK1, ACE, LDHD, CHAC1, H2AZ2, LGALS9, THG1L, CDK14, PTPN9, TTC22, CCM2, TAPBP, AREG, ARHGAP42, ADD3, TRIM5, SULT1A2, PIP, SLCO2A1, NT5E, SERPINH1, CXCL3, MUC15, CTSC, GAL3ST1, SCT, IL18R1, PNPLA1, PRSS22, PSTPIP1, LGR6, ALPL, OLFM2, PADI4, APCDD1, GBP2, BCL2, KITLG, ATP10A, WHRN, SMOX, MTUS2, MPI, H2AJ, ENTPD4, SLC5A9, BBOX1, P4HA2, HK2, PARP10, UBL7, PCYT1B, ZNF365, ANXA6, CAMK2B, CCND1, TAP2, DOK2, ZBP1, CDK13, PML, IRF7, ZNF394, GDPD3, ATG9B, INSIG2, PDE2A, MGMT, DPP7, JUN, PLAU, TMEM200A, WNT7A, MYRIP, OASL, CASP4, GPX3, SPTB, TSPAN33, TTC7B, MAP3K8, AIDA, TTPAL, PLXND1, LGALS3BP, TSC22D3, KRT17, NME7, DRG1, ADAT2, TMEM106B, SHISA5, ISG15, P2RY6, KIF3A, PXMP4, CFB, TBC1D9B, LAMC2, HYCC2, LIF, TENT5A, SH2D5, HELZ2, IGFBP4, IL24, STAT2, MCC, GBP4, RNF213, STXBP1, PAOX, AHCY, DUSP4, FBXO31, HSPB8, TARS3, EPSTI1, GASK1B, PRKG2, TENM4, CCDC117, AQP9, IFI44, FAM180A, CAP1, ACSS2, DTX3L, ECM1, AXL, CDH3, IRGM, HDGF, FOXO3, MYH11, PRKD3, RIGI, CSK, PLOD2, OAS3, STAT1, UPP1, DCBLD2, TRIM22, IDE, DCP1B, GPRC5A, DAXX, DDX24, SMOC1, VCAM1

Column: 41598_2017_18652_MOESM1_ESM.xlsx-D4_norm_WT_1_5_fold_probe-Unnamed_47
Caption: GO annotated pathways or biological processes and were not investigated further (see Supplementary Table **S1**)  Dataset 1
Genes (370): HEBP1, PES1, TMEM254, PLXND1, ZNF394, TSC22D3, MAP3K8, SLC15A3, WHRN, FBXO31, RIGI, LYPLAL1, KANK4, BBOX1, MMP9, P2RY6, ALAD, PAOX, MEGF10, MPI, HOXB2, PLAC8, WNT10A, PSTPIP1, TMC7, BTBD6, LPGAT1, IFI44, TARS3, SLC4A11, MITD1, JAM2, HAP1, TRIM5, APCDD1, GPC1, HDGF, SCAMP5, DCP2, JUN, TLN2, TOR3A, FST, NT5E, TRAFD1, TENT5A, DPP7, EPDR1, SAMD9L, EPSTI1, PLAU, ATP1B1, RGS16, CXCL10, SLC5A5, OLFM2, GPR39, SH2D5, CDKN1B, NKD2, CCDC117, ADAT2, ZNF365, CCM2, KIF3A, TGM5, PDE2A, CCND1, H2AJ, AXL, CASP4, IFIT2, SORBS2, CDKN1A, ECM1, TAP2, PADI4, OAS3, AHCY, TAPBP, SLU7, DUSP4, TNS3, ACOT6, TMEM184B, RNF213, CSK, CTSC, SP100, HSPB8, PLEKHS1, HEBP2, DHX58, PDGFB, IRS2, ZNFX1, IL24, SPARC, PIK3IP1, PI4KB, CMPK2, ACTB, DNAJC5, MYRIP, PPDPF, GAL3ST1, FAM180A, CCDC68, CSN1S1, MND1, PKIG, DRG1, CDK14, DOK2, FUOM, SP140, SPTB, MOXD1, UBE2L6, TTPAL, UBA7, CDH3, SEC11A, PSMB10, SLCO2A1, NLGN2, ASPG, TIMP1, NLRC5, ZBP1, PSMB8, HK2, PHACTR1, INPP5K, SDC1, OAS2, ACSS1, OLFML3, SHFL, TNFRSF11B, HELZ2, TSPAN33, PTPN9, DUSP18, CSN2, COL8A1, GPX3, VRK1, PARP14, PDPN, TNFRSF21, IFIT3, GSDMD, CAP1, PIP, COL9A1, SERINC4, SLC67A1, MED23, ACSBG1, MCF2L, INHBA, BMP7, ANXA6, RTP4, LDHD, POLG2, H1-2, CAMK2B, ADAR, AREG, GASK1B, PKM, HYI, CD274, MEOX1, PSMB9, ST8SIA2, SDC4, PAK1, SOSTDC1, HSD11B1, STAT2, MGAT4B, ARTN, CFB, SERPING1, P4HA2, SHISA5, TMEM106B, RSAD2, ADSS1, NES, LRG1, LIPT2, DCBLD2, ACSS2, PRKG2, CDH15, LRRC75B, IFIT1B, LSP1, SULT1A2, PRKD3, LAMC2, OASL, DYRK3, CXCL3, NGF, SLC5A9, GBP4, ADD3, SLC46A3, ECHS1, VEGFA, TENM4, CCN5, HYCC2, TMEM200A, IDE, GDPD2, PARP10, FOXO3, ZNF511, GML, AFG3L2, DYNAP, TBC1D9B, KRT17, LGALS3BP, VCAM1, CDK13, ANKRD1, FOXQ1, IGFBP4, HAUS6, ISG15, CXCL9, RUSC2, RAPGEFL1, CHST2, ACTG2, PLAT, ARHGAP42, PML, H2BC14, SBK1, USP18, MGMT, MCC, CHAC1, NAV1, STAT1, INSIG2, AKT3, PER2, STXBP1, TAP1, TREX1, SMOX, STX1A, TTC22, TPM1, AIDA, BBS4, QPCT, SNX27, NCAPG2, H2AZ2, ENTPD4, DDX60, OSGEPL1, DDX24, MOV10, IL1A, TNFAIP2, BCL2, MTUS2, IL18R1, RBPMS2, SERPINH1, TMEM126B, TDRD7, MX1, CRLF1, PRSS22, FAS, UBD, SH3BGRL3, HAS2, TCEANC2, ZNF750, PCYT1B, COX18, ATF7IP, CMTR1, CCL5, LIF, LGALS9, GPRC5A, KLF9, MYH11, ACTA2, HMGN5, THG1L, PNPLA1, KYAT1, MLKL, LCE1F, ALPL, ABHD1, SMOC1, SF3A1, MOB3B, TFCP2L1, SUN2, XAF1, UBL7, PXMP4, TMEM106A, HDHD3, LGR6, ATP10A, CLCA2, EEF2K, SCT, TTC7B, ATG9B, RBP7, TOR1AIP2, MID1, IFI35, NET1, CDO1, UQCC6, FBXO2, APOBEC1, FAAH, DAXX, GBP2, IRGM, IRF7, ADAMTSL4, SERINC3, MAP2, GDPD3, PCSK9, NME7, NADSYN1, AIG1, UPP1, CCN1, ACE, TOMM34, TNC, DCP1B, WNT7A, DTX3L, HMG20A, AQP9, GRHL1, FBXO3, TRIM22, PLOD2, KITLG, CDKN1C, FAIM2, MUC15, AAMDC, PARP12
